Paper: PMC3966557
Source: Rummagene, which extracts columns of genes from supplementary tables. Genes are given as human symbols even where the study used another organism, and not in the table's order.

Column: v1.xml-Table_1-Subfamily
Genes (5): AKAP10, ANXA7, CD1A, CD1C, GPR17

Column: v1.xml-Table_2-Gene_name
Genes (5): RGS10, RGS12, RGS18, RGS2, RGS5
